Paper: PMC7877717
Gene lists read by software from the paper's tables and supplementary files (Rummagene). Names were converted to human gene symbols, whatever the organism studied; row order is not kept.

Column: turkjbio-45-88.nxml--Symbol
Caption: The fold changes in housekeeping gene transcript levels in HEK293 cells infected with influenza A viruses compared to control cellsACTBB2MGAPDHHPRT1RPLP0
Genes (5): ACTB, B2M, GAPDH, HPRT1, RPLP0

Column: turkjbio-45-88.nxml--Symbol_1
Caption: The fold changes in housekeeping gene transcript levels in HEK293 cells infected with influenza A viruses compared to control cellsACTBB2MGAPDHHPRT1RPLP0
Genes (44): IL10, IL15, IL6, IRF1, IRF2, IRF3, IRF5, IRF7, IRF9, ISG15, ISG20, JAK1, JAK2, MAL, MET, MNDA, MX1, MX2, MYD88, NMI, NOS2, OAS1, OAS2, PML, PRKCZ, PSME2, RPLP0, SHB, SOCS1, STAT1, STAT2, STAT3, STING1, TAP1, TICAM1, TIMP1, TLR3, TLR7, TLR8, TLR9, TNFSF10, TRAF3, TYK2, VEGFA
